Paper: PMC9918537
Source: Rummagene, which extracts columns of genes from supplementary tables. Genes are given as human symbols even where the study used another organism, and not in the table's order.

Column: 41598_2023_29470_MOESM1_ESM.docx-2-gene
Caption: N50 contig length of 3.08 Mb. The annotation included 12,686 genes (SI Appendix, Table **S1**)  Supplementary Information
Genes (12): CEPT1 PPFIA2 MGAT4C RASSF9 NTS ALX1 ZC3H11D METTL25 RLIG1 CCDC59 SLC6A15 ACSS3
